Source: Rummagene, which extracts columns of genes from supplementary tables. Genes are given as human symbols even where the study used another organism, and not in the table's order.

Genes (5): IRF4 MOB3B MTSS1 CLPTM1L RBAK
Column: v1.xml-Table_2-Gene

Genes (8): RBAK RREB1 XPO4 SLC6A6 MTSS1 OCA2 MOB3B IRF4
Column: v1.xml-Table_3-Gene

Paper: PMC13534482
